Paper: PMC9386362
Gene lists read by software from the paper's tables and supplementary files (Rummagene). Names were converted to human gene symbols, whatever the organism studied; row order is not kept.

Column: Data_Sheet_1.docx-0-Antibodies
Caption: the membrane was blocked with 5% milk in TBST and incubated with primary antibody (**Supplementary Table 1**)  Click here for additional data file
Genes (7): PNRC2, GAPDH, CCL2, DCP1A, UPF1, YBX1, RIDA
